Paper: PMC6238974
Gene lists read by software from the paper's tables and supplementary files (Rummagene). Names were converted to human gene symbols, whatever the organism studied; row order is not kept.

Column: oncotarget-09-35528-s002.xlsx-Table_S1A_LUSC_diagnostic-Unnamed_1
Caption: LUAD. However, it did associate to a trend for protection in LUSC (Figure 1B, **Supplementary Table 1**)
Genes (17): ABCC5, COL7A1, DLX5, DSG3, FGFBP1, FOXE1, GRHL3, JAG1, KRT6A, PERP, PTHLH, PTPRZ1, S100A1, SFTA2, ST6GALNAC2, TMPRSS11D, TP63

Column: oncotarget-09-35528-s002.xlsx-Table_S1A_LUSC_diagnostic-Unnamed_36
Caption: LUAD. However, it did associate to a trend for protection in LUSC (Figure 1B, **Supplementary Table 1**)
Genes (16): ABCC5, COL7A1, DLX5, DSG3, FGFBP1, FOXE1, GRHL3, JAG1, KRT6A, PTHLH, PTPRZ1, S100A1, SFTA2, ST6GALNAC2, TMPRSS11D, TP63

Column: oncotarget-09-35528-s002.xlsx-Table_S1B_LUAD_diagnostic-Unnamed_1; oncotarget-09-35528-s002.xlsx-Table_S1B_LUAD_diagnostic-Unnamed_37
Caption: LUAD. However, it did associate to a trend for protection in LUSC (Figure 1B, **Supplementary Table 1**)
Genes (14): ACSL5, ATP11A, CEACAM6, CGN, CLDN3, FOLR1, KCNK5, KRT7, PLEKHA6, QSOX1, TESC, TMC5, TMEM125, TTF1

Column: oncotarget-09-35528-s002.xlsx-Table_S1C_pathway-based_class-Unnamed_37
Caption: LUAD. However, it did associate to a trend for protection in LUSC (Figure 1B, **Supplementary Table 1**)
Genes (12): ATR, CASK, CDK2, CTNND1, GSK3B, IGF1R, MCM5, PALS1, PLK1, PRIM2, RFC2, TGFBR2

Column: oncotarget-09-35528-s002.xlsx-probes-Unnamed_2
Caption: LUAD. However, it did associate to a trend for protection in LUSC (Figure 1B, **Supplementary Table 1**)
Genes (61): ABCC5, ATP11A, ATP1B3, ATR, CASK, CCN2, CCND3, CDK2, CEACAM6, CGN, CLCA2, CLDN3, COL4A6, CSTA, CTNND1, DLX5, DSG3, FGFBP1, FOLR1, FOXE1, GPC1, GRHL3, GSK3B, IGF1R, JAG1, KCNK5, KRT14, KRT17, KRT7, MCM4, MCM5, PALS1, PARD6G, PERP, PLEKHA6, PLK1, PRIM2, PRPF19, PTHLH, PTPRZ1, QSOX1, RFC2, RORC, S100A1, SERPINB13, SFN, SFTA2, SKP2, SLC2A1, SMC3, SNAI2, SOX2, ST6GALNAC2, TESC, TGFBR2, TMC5, TMEM125, TMPRSS11D, TP63, TRIM29, VSNL1

Column: oncotarget-09-35528-s004.xlsx-Table_S3A_squamous_diagnosis-Unnamed_1
Caption: obtained for primary assessment, and were computed as scatter plots of individual survival values (**Supplementary Table 3**)
Genes (25): ABCC5, ATP1B3, CLCA2, COL4A6, COL7A1, CSTA, DLX5, DSG3, FGFBP1, FOXE1, GRHL3, JAG1, KRT14, KRT17, KRT5, KRT6A, PARD6G, PERP, PTHLH, PTPRZ1, S100A1, SOX2, ST6GALNAC2, TMPRSS11D, VSNL1

Column: oncotarget-09-35528-s004.xlsx-Table_S3B_adenoca_diagnosis-Unnamed_1
Caption: obtained for primary assessment, and were computed as scatter plots of individual survival values (**Supplementary Table 3**)
Genes (15): ACSL5, ATP11A, CEACAM6, CGN, CLDN3, FOLR1, KCNK5, KRT7, PLEKHA6, QSOX1, RORC, TESC, TMC5, TMEM125, TTF1

Column: oncotarget-09-35528-s005.xlsx-Table_S4A_squamous_diagnosis-Unnamed_1
Caption: Analysis conducted at the RNA level were extended to the protein level (**Supplementary Table 4**)
Genes (19): ATP1B3, CLCA2, CSTA, DLX5, DSG3, FGFBP1, JAG1, KRT14, KRT17, KRT5, KRT6A, PARD6G, PERP, PTHLH, PTPRZ1, S100A1, SOX2, ST6GALNAC2, TMPRSS11D

Column: oncotarget-09-35528-s005.xlsx-Table_S4B_adenoca_diagnosis-Unnamed_1
Caption: Analysis conducted at the RNA level were extended to the protein level (**Supplementary Table 4**)
Genes (12): ACSL5, ATP11A, CEACAM6, CGN, CLDN3, KCNK5, KRT7, PLEKHA6, QSOX1, TESC, TMC5, TTF1

Column: oncotarget-09-35528-s003.xlsx-Table_S2A_LUSC_diagnosis-Unnamed_1
Caption: NGS analysis was conducted on series of 500 LUAD and 494 LUSC cases (https://www.proteinatlas.org/) (**Supplementary Table 2**)
Genes (19): ABCC5, ATP1B3, CLCA2, COL4A6, COL7A1, CSTA, DSG3, FGFBP1, FOXE1, KRT14, KRT17, KRT5, KRT6A, PARD6G, PERP, PTPRZ1, SOX2, TMPRSS11D, VSNL1

Column: oncotarget-09-35528-s003.xlsx-Table_S2B_LUAD_diagnosis-Unnamed_1
Caption: NGS analysis was conducted on series of 500 LUAD and 494 LUSC cases (https://www.proteinatlas.org/) (**Supplementary Table 2**)
Genes (5): ACSL5, ATP11A, CGN, KRT7, TMC5

Column: oncotarget-09-35528-s003.xlsx-Table_S2C_pathway-based_classif-Unnamed_1
Caption: NGS analysis was conducted on series of 500 LUAD and 494 LUSC cases (https://www.proteinatlas.org/) (**Supplementary Table 2**)
Genes (12): CASK, CCND3, CDK2, CTNND1, GTSE1, MCM5, PALS1, PLK1, PRIM2, RFC2, SKP2, TGFBR2
